Gene lists read by software from the paper's tables and supplementary files (Rummagene). Names were converted to human gene symbols, whatever the organism studied; row order is not kept.

Genes (8): ATF3, EGR1, FOSB, FOSL1, FOSL2, JUN, JUNB, MYC
Column: fgene-14-1117713.nxml--Gene
Caption: as hub genes, which were ATF3, EGR1, FOSB, FOSL1, FOSL2, JUN, JUNB, and MYC (**Table 3**)  Features and functions of 8 hub genes in OA screened from DEGsATF3EGR1FOSBFOSL1FOSL2JUNJUNBMYC

Genes (15): C1QTNF3, FGGY, GLRB, IRAK3, JUN, PDZRN4, PHACTR1, PTHLH, RPS4Y1, SELE, SLC16A7, TDO2, VEGFA, ZFP36, ZNF668
Column: fgene-14-1117713.nxml--Regulation
Caption: as hub genes, which were ATF3, EGR1, FOSB, FOSL1, FOSL2, JUN, JUNB, and MYC (**Table 3**)  Features and functions of 8 hub genes in OA screened from DEGsATF3EGR1FOSBFOSL1FOSL2JUNJUNBMYC

Genes (17): APOC4, CBR3, COPZ2, CX3CR1, DUSP1, DUSP5, GPM6A, GPR88, LRCH1, NAA15, OGN, PPP1R15A, RND1, SLC19A2, SNAI1, STMN2, TNFAIP3
Column: fgene-14-1117713.nxml--161_common_DEGs
Caption: as hub genes, which were ATF3, EGR1, FOSB, FOSL1, FOSL2, JUN, JUNB, and MYC (**Table 3**)  Features and functions of 8 hub genes in OA screened from DEGsATF3EGR1FOSBFOSL1FOSL2JUNJUNBMYC

Genes (17): CCL20, CCN1, COXFA4L2, DUSP2, EGR1, FOSL1, FOSL2, GSTZ1, LTC4S, NR4A2, PTGS1, RPE65, RTN1, SOCS3, TREM2, ZIC1, ZMYM2
Column: fgene-14-1117713.nxml--Unnamed_2
Caption: as hub genes, which were ATF3, EGR1, FOSB, FOSL1, FOSL2, JUN, JUNB, and MYC (**Table 3**)  Features and functions of 8 hub genes in OA screened from DEGsATF3EGR1FOSBFOSL1FOSL2JUNJUNBMYC

Genes (16): CACNA2D3, CDKN1A, IL1R1, LAMA3, LGALSL, LIPC, NAP1L3, NEDD9, POU2AF1, PTGS2, RGS1, SIK1, ST8SIA1, TAC1, USP9Y, WNT5B
Column: fgene-14-1117713.nxml--Unnamed_3
Caption: as hub genes, which were ATF3, EGR1, FOSB, FOSL1, FOSL2, JUN, JUNB, and MYC (**Table 3**)  Features and functions of 8 hub genes in OA screened from DEGsATF3EGR1FOSBFOSL1FOSL2JUNJUNBMYC

Genes (16): ANOS1, ATF3, BMAL1, DDX3Y, ERMAP, ETS2, JUNB, LTA4H, NELL1, NFIL3, NR4A1, PNMA8A, RGS13, RRAS, SBNO2, ZFP36L2
Column: fgene-14-1117713.nxml--Unnamed_4
Caption: as hub genes, which were ATF3, EGR1, FOSB, FOSL1, FOSL2, JUN, JUNB, and MYC (**Table 3**)  Features and functions of 8 hub genes in OA screened from DEGsATF3EGR1FOSBFOSL1FOSL2JUNJUNBMYC

Genes (16): ACACB, ANKH, CMKLR2, CXCL3, FOXC2, IL6, INHBB, KLF13, KLF4, NAMPT, NUDT11, SOD2, TNFRSF11B, TNFSF11, TRIL, WIF1
Column: fgene-14-1117713.nxml--Unnamed_5
Caption: as hub genes, which were ATF3, EGR1, FOSB, FOSL1, FOSL2, JUN, JUNB, and MYC (**Table 3**)  Features and functions of 8 hub genes in OA screened from DEGsATF3EGR1FOSBFOSL1FOSL2JUNJUNBMYC

Genes (16): ANKRD11, BTG2, CAPG, CLIC3, CRISPLD2, DPT, FANCF, FOSB, LRRC17, MAFF, MSTN, RGS16, SLC5A3, SLC7A5, SPRY1, THBD
Column: fgene-14-1117713.nxml--Unnamed_6
Caption: as hub genes, which were ATF3, EGR1, FOSB, FOSL1, FOSL2, JUN, JUNB, and MYC (**Table 3**)  Features and functions of 8 hub genes in OA screened from DEGsATF3EGR1FOSBFOSL1FOSL2JUNJUNBMYC

Genes (16): CCL25, CXCL2, EDNRB, EFNB2, ERAP2, FKBP5, GADD45B, HAS1, HTR2B, LCK, NLGN4Y, NUDT1, RTP4, SCRG1, SLC18A2, SLC2A3
Column: fgene-14-1117713.nxml--Unnamed_7
Caption: as hub genes, which were ATF3, EGR1, FOSB, FOSL1, FOSL2, JUN, JUNB, and MYC (**Table 3**)  Features and functions of 8 hub genes in OA screened from DEGsATF3EGR1FOSBFOSL1FOSL2JUNJUNBMYC

Genes (15): ADAMTS1, DPYS, DUSP4, EPYC, GRB10, GUCA1A, HSD11B2, KLF6, MYC, NR4A3, PTN, SIL1, SLC2A14, VEGFD, ZKSCAN4
Column: fgene-14-1117713.nxml--Unnamed_8
Caption: as hub genes, which were ATF3, EGR1, FOSB, FOSL1, FOSL2, JUN, JUNB, and MYC (**Table 3**)  Features and functions of 8 hub genes in OA screened from DEGsATF3EGR1FOSBFOSL1FOSL2JUNJUNBMYC

Genes (15): CCNL1, FOXO3B, KDM5D, LRRC15, MCF2L, MGAT4C, MS4A1, MTUS2, MYOM2, NPAS2, PFKFB3, STC1, TIPARP, TMEM106C, TNIP3
Column: fgene-14-1117713.nxml--Unnamed_9
Caption: as hub genes, which were ATF3, EGR1, FOSB, FOSL1, FOSL2, JUN, JUNB, and MYC (**Table 3**)  Features and functions of 8 hub genes in OA screened from DEGsATF3EGR1FOSBFOSL1FOSL2JUNJUNBMYC

Paper: PMC9947480
